Paper: PMC8554154
Gene lists read by software from the paper's tables and supplementary files (Rummagene). Names were converted to human gene symbols, whatever the organism studied; row order is not kept.

Column: Table2.XLSX-GSE28702-Gene_symbol
Caption: Click here for additional data file
Genes (186): MVB12A BLMH RILPL1 APOM APCS PRMT6 PTRH2 NIPAL1 RNF186 TSPAN8 PC MRPL38 UGT2B15 ATP5MC1 CERS6 PAQR3 CLU ANPEP PIGN ALG6 SYNGR2 PROC TDP2 RASD1 IGFBP2 ALDH1L1 SLC27A2 MUC17 GATM PGAP4 EFHD1 HAPLN1 RGN AKR1C2 ACLY PNPO ITPKA MEGF6 TLCD1 RBP4 SIM2 TMEM176A MTLN KDM5D TOM1L1 HAMP NT5C3B ACADSB ORM1 PXDC1 SERPINA1 VILL PRXL2A PIEZO2 PAQR5 PHB1 ALDOB ERAL1 C17orf58 NPM3 MYRF FMO3 BTBD19 PGAP1 DOCK11 BMP4 APOH ADH1B ZBTB10 F5 TMEM45B CFB HTR2B RHBDD2 UACA PIGW EEF1AKMT4 TTR GHR PON2 LEAP2 PIGV TUBG1 SERPINA3 SERPINA7 TOB1 CCL26 TEFM HOXA7 DHX40 KRT10 NECTIN3 SERPINA10 AKR1C4 STK31 AADAC FDXR PRELP ORM2 SFN PRR15L FABP1 FAM221A CXCL6 SERPINA6 CXCL12 ITIH3 CBR4 LDHB SLC25A39 CYP2C9 ZNF329 ABCB4 SERPIND1 WDR45B SPINK1 TMEM176B CCDC43 UTY COLEC11 MINPP1 RNFT1 PCTP SLC38A4 AP2B1 ALDOC EPB41L2 CFHR2 HOXA11 RWDD3 TMEM97 PROSER2 ABCG5 MRPS7 KCNT2 FXYD3 SLC39A11 PON3 VPS25 BCHE LRRC59 HOXA10 GUCA2A FCN3 PIPOX SOX8 INTS2 RAD51C FDCSP SERPINA4 MRPL12 C3 SLC17A4 MYO1D CANT1 HOXA13 TRIM2 HOXA5 TM4SF4 STXBP1 HABP2 RELN ACOT13 SMARCE1 ITGBL1 COG1 AGT HP CGNL1 TRIM65 PRELID2 EPOP GRB14 FUT2 AOX1 TM4SF20 GOLM1 LRRC32 NME1 C4BPA BHMT CCDC3 ABHD15 PCDHB16 PSMD12 C17orf75

Column: Table3.XLSX-upgene-Symbol
Caption: Click here for additional data file
Genes (323): CIMIP1 KRTAP23-1 LINGO4 SLC30A3 IFT22 JADE3 ZNF133 ITGA2B H2AC6 OTOS CCDC181 BTNL2 REG1A PBOV1 ARMC3 GPR26 ELFN2 CCIN GJB4 GNG13 OR2M2 KRTAP4-12 FKBP4 OR51Q1 ABCG5 ZP4 CASS4 HMX2 PNMA8B SLC5A10 MORC1 H2BC6 ELF2 ZKSCAN8 AGBL4 SLC38A12 EMILIN3 CD82 KCNK13 COL27A1 GGA1 PRSS21 TTLL4 PARP12 CRHR2 BTN2A1 ABCG2 SPATA21 WNT1 DEFB131B RNASEH2A H3C6 TEX50 INHBC MMP12 GARIN4 CASTOR1 SERPINB13 FAM78B OPALIN LEPROTL1 TBKBP1 ABHD11 PANX3 UBE2G2 EFCAB5 DCT CORT PRR23B GDPD4 CDC42EP1 SPACA3 FAM25A F2RL3 POU3F1 ZNF750 KRTAP10-12 FGF6 SPRR2F GJA8 EFNA3 ART4 FBXL14 TMCO6 NUDT8 TUBB4A GHRL SLC6A3 OR10G2 MAGEB1 RASGEF1C PLK1 SLC9A4 KCNH2 STYXL2 PRKACG TMCO5A H2AC17 MAB21L3 H3C2 MYOG PRSS36 SPACA5 METTL15 CACNA1E DYTN DOCK3 C5orf58 ZNF680 TPH2 OR2B2 NNAT RIGI MROH7 OR2L2 H3C15 ALS2CL N4BP1 TLDC2 FCHO1 CLDN16 ONECUT2 SYTL5 TMEM151A KRTAP4-2 FOXP3 TROAP CCL17 CFAP184 ZNF117 HDGFL1 RTN4RL2 VAX2 CDCP2 SNED1 RALB CCL16 CYP4A11 SPEG H1-5 APBA1 KRTAP2-3 ADGRD2 CEACAM4 KRTAP9-4 H2AC14 OR8D2 H2AC11 CYP3A4 PEX10 NAT8 PHF21B KRT32 EPHA10 MUC22 SOX12 BAIAP2L2 GHSR SLC18A3 H2BC11 WFDC5 AGPAT3 ARHGEF15 SLC22A10 CIDEB KRTAP10-9 INHA LY6G5C TBXA2R IL17RE KRTAP10-2 IL9R TNFRSF6B ALAS2 CCDC60 KCNC3 H2BC10 OSBPL6 PCNX1 SLC11A1 SLC52A1 DRGX CDK5R1 CCDC166 UCMA SMCO3 AAAS REDIC1 SOX8 OR5F1 KDM8 OR11H12 CCNB1 ACP7 MYO6 PINLYP C11orf42 HDAC5 ALPG WIPF3 DRD5 H2AC13 DCAF12L2 NPY4R SIGLEC15 OR8B8 MMP15 ASIC2 C10orf62 OR6N1 GALNTL6 DIPK1B ASIC4 CD164L2 TMED7-TICAM2 CDSN KIAA0825 H3C4 SLC14A2 H3C7 SNAP25 SYT8 PROCA1 TOMM20L PGBDF KRTAP10-10 CDCA3 OR1D2 OR11A1 AQP2 GCK ZIC4 INA KRTAP10-5 H2AC12 PLAAT5 TPRG1 OPN4 CXCL10 EMX1 COX6A2 ADRB3 LHB KRTAP5-2 LRRC27 CCL24 OR8H2 IL2RG PCLO OR10H2 SPRR2E KRTAP10-4 GAPT HRG FOXE3 TMEM82 SLC22A31 IDUA KRTAP5-4 CYP2D6 SLC32A1 PROKR2 ZFP92 PALD1 F11 GUF1 H2BC17 NDST1 OR5H1 OR5W2 DLG4 MAEL C19orf84 POLR1G MUC6 C17orf78 CD44 OR7E24 MYBPC3 APCDD1 SP7 SLC16A9 LENG8 ARGFX GPC3 IL1B OXT UPK3B DCST1 CFAP161 SCGB3A2 GOLGA7B ARX RTN4RL1 COIL R3HDML GABRR3 KRTAP10-6 ACSL5 C2orf66 ARG1 KRTAP4-6 SSX3 DUSP26 CSN1S1 CCL18 PNN H2BC15 CRHR1 BMP15 OR51T1 GNG8 ATP6V1G2 MOG HSPBP1 ADAMTS19 DPRX NKAPL H3C10 OR51G2 RRH CLCNKB AQP5

Column: Table3.XLSX-downgene-Symbol
Caption: Click here for additional data file
Genes (478): SEC14L1 MEGF9 SWAP70 SOCS5 CSNK1A1 MYL6B ZFAND5 SNX13 ARHGAP1 TCP11L2 SKIC3 LGI2 COL21A1 LIN7A HCFC2 SYCP2 MBD5 KCNB1 ZNF331 HOOK3 GRIP1 ERLEC1 SGCE IFTAP UST ZNF548 NFIB HHIPL1 ST3GAL6 AFAP1 SH3GLB1 SCG2 NLRX1 LAYN HDGFL3 GSTT2B WDR37 INVS RFLNA ARHGEF26 CNRIP1 PDZRN3 FBXW7 TCEAL6 TMT1A GLUL SLC12A4 KLF11 ZKSCAN2 FOS PIK3R1 COX7A1 NDUFS4 CEBPB ISCU CKAP4 NUCB2 DNAAF9 PRKG2 H2BW2 SGTB PELI3 PTGFRN ENOX1 RIMOC1 NUPR1 ATP6V1E2 MARVELD1 ZNF134 CREB3 TCF7L1 BACE1 AFF4 CHFR LEP FAM241A TMX3 APOLD1 MMUT GALNT16 MICOS10-NBL1 CCDC89 MSANTD3-TMEFF1 SCAMP5 BLOC1S6 AK1 FICD ARL14EP MAPK12 PBX3 SCD5 ARRDC3 LOXL4 CHST10 TMEM135 BMI1 MXRA7 CLMP TRIQK KCNJ18 FER BCAS3 ARMCX1 CYP2U1 FAM228B AKAP13 CREBL2 KLHL2 SNX24 GFOD1 COMMD3 NTNG1 AP3S1 PCDHB15 FAM117A ATXN1 DENND4A SPSB2 CPLANE1 RESF1 SEC22A CRYZ LHX6 CILK1 ZNF25 SNX2 SYDE2 NFYB SPART CCDC32 ZNF853 PEG3 GID4 MCEE TTBK2 OS9 ZNF334 ZFP90 ZNF654 IAH1 MICU3 ATOSA TMSB15B TTLL1 MAN1A2 ZDBF2 SGCB SPIRE1 AFF1 SPAG16 SMOC2 CDPF1 HS2ST1 PHAX LIN54 AP1S2 NBEA FNDC5 HERC1 SEC22C ZFP36L2 ERO1B APC CCN5 CFAP36 CCDC74B HAND2 ZNF528 SOWAHA NKIRAS1 BACH1 HAVCR1 PTN VAMP8 CPXM2 HACE1 RAB11FIP2 GAA COPS4 MITF CPQ ARB2A SNURF ZCWPW1 HAGH DENND6A LYRM9 CLDND1 CPEB4 PRDM5 CD302 ZNF484 ZNF503 LRRC4C RIC3 ARNT TIAM1 MBTPS1 CHD9 DCTN4 ZBTB47 ACVR1 CPE ARMC9 SESN2 BBS10 RASIP1 POGLUT3 ZNF132 FBXO10 KATNAL1 DZIP3 HABP4 BEND5 ZNF441 MAGI2 PTX3 NEXN RTN4 BLTP1 OSR1 TP53INP1 SEC22B SCHIP1 ZNF10 LYVE1 JHY MAGEH1 ARL1 PRKG1 TAMALIN FGFR2 TRPC1 CDC42EP3 GSTT2 OSTM1 MPPED2 SPAG9 PNRC1 DCAF5 CCDC126 ZFYVE16 ABCD2 ABCA1 NME4 AGTR1 NAP1L5 ERGIC2 LIFR DISP1 PLPP1 TXLNB PLEKHM3 MFAP4 TBCEL SAP30 LRIG3 GPLD1 HERPUD1 JCAD LRRTM4 C5 ROR2 AMN1 SAT2 LNPEP ZNF221 RNF19A NINL GPAM FBXO17 DMXL1 ZNF189 HDX SERPINA5 DNAJC1 GIMAP1 BBS2 RABAC1 CGGBP1 SLC35F5 YIPF5 FAF2 HOMER3 PRKCE ZNF501 MANEA ATL1 PRKCB ZNF287 GNG10 ANTKMT WIPI1 CYYR1 KIF3C C1orf122 GALNT10 DCUN1D4 MEIS2 OLFM1 ZBTB16 ABHD14A SLC9A9 LARP6 PCDHA4 HELZ ARID5A WDR47 GNPDA2 SPRY1 PLPPR1 ZNF569 BBS9 DIRAS3 SERTAD2 INSIG2 MRPL41 ATF4 RYR2 COPS2 ACADM QTMAN CDON EPOR STON1 JAKMIP2 RRAGD DACT2 ANKRD13A NEK1 ABRAXAS1 UBR1 JMY TMEM167B ZCCHC24 MAP4K3 RBL2 TAPT1 CCSER2 ANTXR2 AKTIP RNASEL ZNF543 SOD3 KCNN3 DNAJC12 NUMBL SCUBE2 RPL15 SLC36A4 FAM53C YPEL2 ERCC6 TPGS1 NPAS3 SLC38A4 SGK3 BBOF1 RTL8B FOXO3 PRXL2C LIMCH1 TM7SF3 ZNF264 DOCK7 BTG1 B4GALT4 DEMA1 LYST MYO9A CEP15 HSF2 WWC3 SMARCA2 DTWD1 CD109 SESTD1 ZNF699 TCEAL2 MSANTD4 KLHL24 PGRMC2 TMEM35B CCDC107 MEF2A MOSMO ZNF684 CSRNP3 RHOBTB1 RICTOR PPM1K PARP11 PRKACB CCDC82 ASB1 C10orf88 BORCS7 GNAI1 GHR CENPC FCHSD2 DPH3 NCOR2 ANKRD65 CYTH3 AS3MT ACVR2A ZNF106 NAIF1 GCNT4 TULP3 NPHP1 SOAT1 NAP1L3 KCTD18 MFSD1 LRCH2 TIPARP TSC22D2 JADE1 ITGB1 SH3D19 THSD7A ERBIN TRPS1 TMEM59 LRFN3 USP53 SAMD8 RAB8B CCDC85A TPM1 RILPL1 SEC31A ATXN1L SNRPN MID2 PRKD3 BNIP3 ATP7A CREBRF IER2 CCDC92 HS6ST1 DYNLT3 ZNF197 C19orf18 PLXND1 KRABD1 MIPOL1 KCTD10 KBTBD3 DIPK1A ANKRD35 UFL1 FTO PON3 ANKIB1 HAPSTR1 SLFN12 CIDEC MTMR10 HECTD2 ZFP82 FAM229B NAV1 MAP3K3 MEIS1 ZBTB8A FAM174A SLC16A2 KDM5A DCHS1 SULT4A1 TSHZ3 MESP1 CAP2 JUN
